Paper: PMC7935321
Gene lists read by software from the paper's tables and supplementary files (Rummagene). Names were converted to human gene symbols, whatever the organism studied; row order is not kept.

Column: v1.xml-Table_1-Specificity
Genes (27): CD19, CXCR6, KLRK1, NCR3, CD33, NCAM1, CD38, CD14, B3GAT1, KLRC1, PTPRC, SLAMF6, LILRB1, CD4, CD96, KIR2DS4, KLRD1, TIGIT, CD69, CD8A, SELL, CD2, CD226, KIR2DL3, KLRC2, FCGR3B, KIR3DL1

Column: v1.xml-Table_2-Specificity
Genes (17): CD48, HLA-E, CD4, ICAM1, NCAM1, PTPRC, CD14, CCR2, CD8A, NCR3LG1, CD7, CD58, PVR, CLEC2D, FCGR3B, CD19, CD33
